Paper: PMC12828126
Gene lists read by software from the paper's tables and supplementary files (Rummagene). Names were converted to human gene symbols, whatever the organism studied; row order is not kept.

Column: jmb-36-e2601001-supple.xlsx-Sheet1-Table_S1_Abundances_of_proteins_identified_in_skin_ECM_n_3
Genes (965): A1BG A2M AARS1 ABI3BP ACAT1 ACLY ACO1 ACO2 ACTB ACTC1 ACTG1 ACTG2 ACTN1 ACTN4 ACTR1A ACTR1B ACTR3 ACY1 ADD1 ADH5 ADIPOQ AEBP1 AGPAT1 AGT AHNAK AHNAK2 AHSG AIFM1 AK2 AKAP12 AKR1A1 AKR1B1 ALB ALDH18A1 ALDH1L2 ALDH2 ALDH3A2 ALDH7A1 ALDH9A1 ALDOA ALDOC AMBP ANO10 ANP32A ANPEP ANXA1 ANXA11 ANXA2 ANXA4 ANXA5 ANXA6 ANXA7 ANXA8 AP1B1 AP2A1 AP2A2 AP2B1 APMAP APOA1 APOA2 APOA4 APOB APOC3 APOE APOH APPL1 ARCN1 ARF3 ARF4 ARF5 ARFGAP3 ARHGAP1 ARHGDIA ARHGDIB ARL6IP5 ARL8B ARMC10 ARPC1B ARPC2 ARPC3 ASPH ASPN ATL3 ATOX1 ATP1A1 ATP2A2 ATP2B4 ATP5F1A ATP5F1B ATP5F1C ATP5MF ATP5MG ATP5PD ATP5PO ATP6V1B2 ATP6V1C1 BANF1 BDH2 BEST1 BGN BIN1 BPIFA3 BSG C1QA C1QBP C3 C4A C4BPA C5 C8A C8G C9 CA3 CAD CALD1 CALM2 CALR CALU CAMK2D CAND1 CANX CAP1 CAPG CAPN1 CAPN2 CAPNS1 CAPZA1 CAPZA2 CAPZB CASK CASP8 CAST CAT CAV1 CAVIN1 CAVIN3 CBR1 CCDC80 CCL16 CCT2 CCT3 CCT4 CCT5 CCT6A CCT7 CD109 CD276 CD44 CD47 CD59 CD81 CDC37 CDC42 CDH13 CES1 CFB CFD CFH CFI CFL1 CFL2 CGREF1 CHIA CKAP4 CKB CKM CLEC3B CLIC1 CLIC4 CLTC CLU CMBL CMPK1 CNDP2 CNN1 CNN2 CNN3 CNP CNPY2 COG3 COL12A1 COL14A1 COL15A1 COL18A1 COL1A1 COL1A2 COL3A1 COL4A1 COL4A2 COL5A1 COL5A2 COL5A3 COL6A1 COL6A2 COL6A3 COL6A5 COL6A6 COL7A1 COMMD9 COMT COPA COPB1 COPB2 COPE COPG1 COPG2 COPS3 COPS4 COPS7A COPZ1 COPZ2 CORO1B COX4I1 COX6B1 CP CPNE1 CPNE3 CPSF6 CPT1B CPT2 CPZ CRABP1 CRABP2 CRIP2 CRTAP CRYAB CRYL1 CRYM CS CSTB CTNNA1 CTNND1 CYB5R3 CYC1 CYP20A1 DAD1 DARS1 DBI DBN1 DCN DCTN1 DCTN2 DDAH2 DDOST DDX1 DDX39B DDX3X DECR1 DES DHX9 DLAT DLST DNM1 DPP7 DPT DPYSL2 DPYSL3 DSTN DTD2 DYNC1H1 ECHDC1 ECHDC2 ECHS1 ECI1 ECM1 ECPAS EEF1A1 EEF1B2 EEF1D EEF1E1 EEF1G EEF2 EFEMP1 EFEMP2 EHD1 EHD2 EHD4 EIF1 EIF2S3 EIF3A EIF3C EIF3M EIF4A2 EIF4A3 EIF4G1 EIF4H EIF5A EIF6 ELN EMILIN1 ENO1 ENOSF1 EPB41L2 EPRS1 EPX ERC1 ERH ERP29 ERP44 ESD ESYT1 ETFA EVPL EXOC6B EZR F13A1 F2 FABP3 FABP4 FABP5 FAHD2A FAM114A1 FAM180B FANCD2 FARSA FASN FBF1 FBLN1 FBLN2 FBLN5 FBLN7 FBN1 FCN2 FDPS FERMT2 FETUB FGA FGB FGG FHL1 FIS1 FKBP10 FKBP11 FKBP14 FKBP2 FKBP9 FLII FLNA FLNB FLNC FMOD FN1 FSCN1 G6PD GAA GALNT16 GANAB GAPDH GARS1 GATD3 GBP1 GC GCN1 GDI1 GDI2 GFPT1 GLDN GLG1 GLRX3 GLTP GLUD1 GNA13 GNAI2 GNAS GNB1 GNB2 GNB4 GNG12 GOLGA2 GOLT1B GOT2 GPD1 GPI GPX7 GPX8 GRHPR GSN GSTP1 GSTZ1 H1-0 H1-10 H1-3 H2AC12 H2AX H2AZ2 H2BC11 H3-3A H3C15 H3C6 HACD3 HACL2 HADH HADHA HADHB HAPLN3 HBB HDGF HDGFL3 HDLBP HEBP1 HEPH HHIPL2 HINT1 HK1 HNRNPA1 HNRNPA2B1 HNRNPA3 HNRNPC HNRNPD HNRNPF HNRNPH1 HNRNPK HNRNPL HNRNPM HNRNPR HNRNPU HP HP1BP3 HPX HRG HSD17B10 HSD17B12 HSD17B4 HSP90AA1 HSP90B1 HSPA1B HSPA4 HSPA5 HSPA8 HSPA9 HSPB1 HSPB6 HSPD1 HSPE1 HSPG2 HTT HYOU1 IDH1 IDH2 IDH3A IFI30 IGBP1 IGFBP6 IKBIP ILF2 ILK IMMT INPP1 IPO5 IPO7 IQGAP1 ISOC1 ITGB1 ITIH1 ITIH2 ITIH3 ITIH4 JUP KATNAL2 KCTD12 KDELR1 KERA KNG1 KPNB1 KRT15 KRT17 KRT19 KRT31 KRT5 KRT8 KRT82 KTN1 KYAT3 LAMA3 LAMA4 LAMA5 LAMB1 LAMB2 LAMC1 LAMC2 LANCL1 LAP3 LASP1 LCP1 LDB3 LDHA LDHB LGALS1 LGALS3 LIMS1 LMAN1 LMAN2 LMF2 LMNA LMNB1 LOX LPP LRRC59 LRRTM3 LSM5 LUM LZIC MACROH2A1 MAOA MAP1A MAP1B MAP4 MATR3 MDH1 MDH2 ME1 MFAP4 MIF MPC2 MPZ MRC2 MRI1 MSN MT-ATP6 MT-CO1 MT-CO2 MTAP MTCH2 MTHFD1 MTPN MTX2 MVP MYADM MYBBP1A MYG1 MYH11 MYH14 MYH9 MYL12A MYL6 MYL9 MYLK MYO1C MYO1D MYOF NAP1L1 NAPRT NAXE NDRG1 NDUFA12 NDUFS1 NDUFS5 NDUFV1 NDUFV2 NIBAN1 NIBAN2 NID1 NID2 NME1 NME2 NNT NONO NPEPPS NPM1 NR2E3 NSF NT5E NUCB1 NUCB2 NUCLEOLIN NUDT18 NUTF2 OAT OGDH OGN OLA1 OLFML1 OLFML3 OMD ORM1 OSTF1 OTUD5 OXCT1 P3H1 P3H3 P3H4 P4HA1 P4HA2 P4HB PA2G4 PABPC1 PABPN1 PAFAH1B2 PALLD PARK7 PARVA PC PCBP1 PCBP2 PCOLCE PCYOX1 PDCD6 PDCD6IP PDGFRL PDHA1 PDIA3 PDIA4 PDIA6 PDXK PEA15 PEBP1 PEPD PFKL PFKP PFN1 PGAM1 PGD PGK1 PGLS PGM1 PGM5 PHB1 PHB2 PHGDH PHPT1 PHRF1 PI16 PICALM PITPNA PIWIL2 PKM PLEC PLEKHO2 PLG PLIN5 PLOD1 PLPP1 PLS3 PMM2 PMPCA PNP PODN POGLUT3 POLR2H POSTN PPIA PPIB PPIC PPIH PPL PPP1CB PPP2R1A PRDX1 PRDX2 PRDX3 PRDX4 PRDX5 PRDX6 PRELP PRKACA PRKAR1A PRKAR2A PRRC1 PRXL2A PSMA2 PSMA4 PSMA6 PSMB3 PSMC3 PSMC4 PSMC5 PSMC6 PSMD1 PSMD11 PSMD12 PSMD2 PSMD3 PSMD5 PSME1 PTBP1 PTGES3 PTGFRN PTGIS PYCR1 PYGB PYGL PZP QDPR QPCT QSOX1 RAB10 RAB11A RAB14 RAB1B RAB21 RAB2A RAB5B RAB5C RAB6A RAB7A RAC1 RACK1 RAD23B RAN RAP1B RARRES2 RARS1 RBM3 RCN1 RCN3 RDX REEP5 RETN RHOA RHOC RIMOC1 RNASE4 RNH1 RNPEP RPL10A RPL11 RPL12 RPL13 RPL13A RPL14 RPL15 RPL18 RPL18A RPL19 RPL21 RPL22 RPL23 RPL24 RPL27A RPL28 RPL3 RPL30 RPL32 RPL36 RPL38 RPL4 RPL5 RPL6 RPL7 RPL7A RPL8 RPL9 RPLP0 RPLP1 RPLP2 RPN1 RPN2 RPS10 RPS11 RPS12 RPS13 RPS14 RPS15 RPS15A RPS16 RPS17 RPS18 RPS19 RPS2 RPS20 RPS23 RPS24 RPS25 RPS28 RPS3 RPS3A RPS4X RPS5 RPS6 RPS7 RPS8 RPS9 RPSA RRAS RRBP1 RSU1 RTCB RTN4 RTRAF RYR1 S100A10 S100A11 S100A14 S100A4 S100A6 S100B SAR1A SAR1B SARS1 SBDS SCN2A SDCBP SDHA SEC11A SEC13 SEC22B SEC23A SEC24D SEC31A SEC61A1 SEC61G SELENBP1 SELENOF SEPTIN11 SEPTIN2 SEPTIN7 SEPTIN8 SEPTIN9 SERPINA1 SERPINB1 SERPINB6 SERPINC1 SERPIND1 SERPINF1 SERPINF2 SERPING1 SERPINH1 SET SFPQ SFXN1 SFXN3 SH3BGRL SH3BGRL3 SH3GLB1 SHMT2 SLC1A5 SLC25A11 SLC25A24 SLC25A3 SLC25A5 SLC25A6 SLC27A3 SLC4A1 SND1 SNRPD1 SNX12 SNX3 SNX5 SNX6 SOD3 SORBS1 SORD SPAG8 SPARC SPON1 SPR SPTAN1 SPTBN1 SRD5A1 SRI SRP68 SRP72 SRPX SRSF3 SSB SSC5D SSR1 SSR3 SSR4 ST13 STIP1 STOML2 STT3A STX12 SUCLG1 SUCLG2 SURF4 SYNCRIP SYPL1 TAGLN TAGLN2 TALDO1 TARDBP TARS1 TCP1 TF TGFB1I1 TGFBI TGM2 THAP11 THBS3 THY1 TINAGL1 TJP1 TKT TLN1 TLN2 TM9SF3 TM9SF4 TMED10 TMED2 TMED9 TMEM43 TMOD3 TNC TNS1 TNXB TOM1 TOMM70 TPI1 TPM1 TPM2 TPM3 TPM4 TPPP3 TPR TPT1 TRIM25 TSPO TST TTC38 TTLL3 TTR TUBA1A TUBA1B TUBB TUBB4B TUFM TXN TXNDC12 TXNDC5 TXNL1 TYRP1 UBA1 UBA5 UBA52 UBE2L3 UBE2NL UBXN6 UFL1 UFM1 UGDH UGGT1 UGP2 UQCRC2 UQCRH USO1 USP5 UTRN VASN VAT1 VCAN VCL VCP VDAC1 VDAC2 VDAC3 VIM VKORC1 VPS35 VPS4B VTN VWF WARS1 WDR1 XPNPEP1 XPO5 YKT6 YWHAB YWHAE YWHAG YWHAH YWHAQ YWHAZ ZW10
